Paper: PMC7399677
Source: Rummagene, which extracts columns of genes from supplementary tables. Genes are given as human symbols even where the study used another organism, and not in the table's order.

Column: 109_2020_1942_MOESM1_ESM.xlsx-S2-Unnamed_1
Caption: mean BMI of 26.0 ± 4.2 kg/m2 and a mean age of 46 ± **1**  (XLSX 20.2 kb)s
Genes (6): ATXN7L2 CELSR2 GSTM4 PSRC1 SORT1 SYPL2
